Paper: PMC6542585
Source: Rummagene, which extracts columns of genes from supplementary tables. Genes are given as human symbols even where the study used another organism, and not in the table's order.

Column: elife-43362-fig3-figsupp1-data1.xlsx-Figure_3-Figure_supplement_1A-Unnamed_0
Caption: Relative proportion of LISP2 expressing parasites and total number of parasites assayed for 21 days post-infection
Genes (7): ACKR2, CENPX, DIO2, DIO3, MAB21L3, UBA7, USE1
